Paper: PMC8239301 (part 2 of 2)
Source: Rummagene, which extracts columns of genes from supplementary tables. Genes are given as human symbols even where the study used another organism, and not in the table's order.

Column: Table_6.xlsx-RCC-The_immune-related_biological_processes_associated_with_each_TMG_based_on_the_GO_BP_enrichment_results_of_its_upregulating_genes_in_RCC_cohort
Caption: enrichment results of corresponding up-regulated genes for each TMG ( Figures 4E, F and **Supplementary Table 5**)  Click here for additional data file
Genes (12): ANK3, ABCA13, PCLO, RYR2, KMT2D, LRP2, DNAH10, MUC16, TTN, SYNE1, ANK2, BRAF

Column: Table_3.xlsx-LCC_TMGs-The_information_of_TMGs_in_LCC_cohort; Table_5.xlsx-LCC_TMG-DEG-The_TMG-DEG_associations_in_LCC_cohort
Caption: genes such as APC, TP53, TTN, KRAS, and PIK3CA ( Figures 2A, B and **Supplementary Table 2**)  Click here for additional data file
Genes (30): DNAH5, RYR2, FBXW7, SYNE1, RYR3, NEB, DMD, CACNA1E, UNC13C, LRP1B, PCDH15, ARID1A, ZFHX4, DNAH11, APC, KRAS, SDK1, MUC16, TP53, FLG, ABCA13, CSMD3, SPAG17, CSMD1, FAT4, ATM, USH2A, OBSCN, TTN, PIK3CA

Column: Table_3.xlsx-RCC_TMGs-The_information_of_TMGs_in_RCC_cohort; Table_5.xlsx-RCC_TMG-DEG-The_TMG-DEG_associations_in_RCC_cohort
Caption: genes such as APC, TP53, TTN, KRAS, and PIK3CA ( Figures 2A, B and **Supplementary Table 2**)  Click here for additional data file
Genes (30): RYR3, FAT3, DNAH10, ZFHX4, FAT4, PIK3CA, ABCA13, HMCN1, APC, AMER1, SYNE1, CSMD1, CSMD3, ANK3, OBSCN, KRAS, MUC4, DNAH5, TTN, RYR2, BRAF, LRP2, PCLO, LRP1B, TP53, DNAH11, ADGRV1, KMT2D, ANK2, MUC16

Column: Table_7.xlsx-RCC-The_TMG-DEmiRNA_associations_in_RCC_cohort
Caption: RCC, 13 positive and 96 negative TMG-DEmiRNA associations were obtained ( Figure 5A and **Supplementary Table 6**)  Click here for additional data file
Genes (22): OBSCN, LRP2, BRAF, RYR2, FAT4, MUC16, CSMD3, HMCN1, FAT3, DNAH5, ANK2, APC, PCLO, TP53, CSMD1, ZFHX4, ANK3, KMT2D, DNAH11, RYR3, MUC4, ADGRV1

Column: Table_5.xlsx-LCC_TMG-DEG-Unnamed_1
Caption: expression of DEG in mutation group TMG-DEG pairs in LCC ( Figure 4A and **Supplementary Table 4**)  Click here for additional data file
Genes (957): CKM, HEPACAM2, WNT11, BOC, DMKN, SGCA, CEACAM7, DBNDD1, GRM8, ZNF782, TMEM198, CLDN11, RIBC1, SMTNL2, SCGN, GPER1, MEIG1, GPIHBP1, H2AC6, TRPV3, LBP, PDE4C, FXYD5, TMEM74B, CSNK2A3, PYY, ZNF540, SLC25A6, PCP2, CHRDL2, PLAC1, KRTAP5-1, ARID3A, NICOL1, CFAP251, UGT2A3, TMEM238, FAM149A, PSD, ANKK1, YPEL2, HOXB8, ZNF761, TNNT2, TLX1, SULT2B1, TYRP1, TSLP, OXTR, PTPRU, FITM2, TNFRSF11B, APOBEC1, NOD2, PMFBP1, MOCS3, AMPD1, DZANK1, ANO5, RASD2, SALL4, ITIH5, KIF12, PDK2, ADAMTSL2, ZNF587, CRTAM, UGT2B17, RIMKLB, NEBL, ZDBF2, AQP1, RBP2, NOTUM, FOXA2, ACTG2, PDLIM2, LCN12, SSUH2, BCAS4, SMOX, FOXA1, LRRC36, LMOD3, OPRL1, PHLDA2, SLC13A3, CATSPER1, KCNK15, CFAP92, SBSPON, TSPAN4, MZF1, PTP4A3, C1QL1, NDP, MT1M, ZFP41, FKBP10, ATOH7, RNF39, ENTREP2, COL27A1, STARD9, FAM227A, PTK7, MSI1, UGT1A8, GPR17, PCK1, NECAB3, KNG1, EVX1, TBX21, SCN9A, PGGHG, RETNLB, SLC13A2, MST1, CYP4B1, SH2B3, TRIM9, CAPN9, SLC3A1, IFT52, HNRNPA1L2, ADRA2C, BMP3, SPAG4, KLHL5, ASB9, ZNF350, BFSP1, CCDC188, FABP1, ZFTA, CFP, RASL10A, CEP126, MMP11, GYG2, CNIH3, SATB1, LY6G6D, PHGR1, POPDC2, LAPTM4B, BNIPL, TRPC4, AMN, CFAP73, COMP, LIMS2, CCL24, CKMT1B, MUC12, GRK1, CRABP1, BGLAP, CACNA1H, PLEKHN1, PROCA1, PHYHIP, ZNF569, MSLN, HSF4, TRMT6, TEX29, AMOT, NKPD1, PLA2G4B, MYT1, AQP7, TMEM63A, GJB1, RBP5, SLC17A9, POFUT1, GBX2, CALML6, WNT2, TFCP2L1, A1CF, CHP2, RPL10L, LBX2, UPF3A, INTS6L, OLFML3, FARP1, LRRC2, RELL2, CYP4F3, PPP1R36, SMIM24, SNRPN, ADGRF3, NEK5, MYH11, ABCA5, OR2A7, DTNA, TSNARE1, SH2D7, TMEM8B, FGFBP2, EYA1, GFI1B, FBXO16, NKD1, KRT23, SCX, SOSTDC1, NXT1, STK32B, KISS1R, CSPG4, TGFBI, SLC34A3, ARGLU1, ASNS, ZNF512B, GRIK5, F13A1, N4BP2L2, FOXO6, NPIPB4, CPNE9, CES4A, NHLRC4, P2RY2, KIF25, FAM53A, CDHR2, GOLT1A, GIGYF1, STMN2, PCED1A, IBSP, HSF2BP, TAS2R5, KRT40, EFEMP1, PRUNE2, RIPPLY3, FAM162B, KCNE2, ACSL6, TSGA10, CD177, ANKRD61, DRD4, ZNF134, PTPN13, RAB5IF, PCDHB7, ABHD12, LRRN1, WDR97, GGH, LMCD1, TSC22D3, TIMD4, ABHD8, DES, CTSH, FAXC, SPATA6L, GALNT15, CTF1, TNFSF13B, PKP1, EFHC2, ALDOB, AREG, NRP2, ACSF2, TTLL2, TLX2, SERPIND1, ZSCAN18, FAM217B, FXYD1, LACTB2, BMX, VENTX, SYP, SCARA5, PGAP4, C5orf46, EDN3, GNAO1, CKMT2, EN2, GRID2IP, SRMS, IL11RA, MYL11, GZMH, TBX15, LGR6, ZNF568, PNCK, MAGEB17, EGR4, AFAP1L2, IGFL4, VIPR1, ADAMTS8, ULBP1, PYGM, FCHO1, GASK1A, ZMYM2, CYP2W1, RHOJ, KLHL31, GSTM1, ZNF354C, CRLS1, MADCAM1, ADISSP, ADCY5, MPIG6B, GPC2, SUSD3, WFDC10B, MAP7D2, PIWIL2, WNT5B, SLC22A11, LGALS2, PDE6A, COL8A1, CIMAP2, MOK, TEKT5, FTCDNL1, ORM2, ERGIC3, TMEM72, CHGA, SH2D6, CORO6, MEP1A, SLC38A3, PLXNA3, CABP4, PDLIM3, LRATD1, IL17D, PLEKHB1, CFAP52, PIEZO2, PDX1, ST3GAL1, THBS4, DEFA6, PROSER2, LGALS9C, TMPRSS3, DPP10, TMEM35A, ZBTB16, TNXB, GLOD5, SSTR1, TAGLN, NDNF, ZNF785, CTSV, HPSE2, CD300LB, LTB4R, PPEF1, PPP1R3D, TASP1, CDKL2, SCIN, SLC25A27, PCNX2, BRINP1, BHLHE40, ADGRL3, ECEL1, RUNDC3B, ACAP3, TMOD2, FGFR1, ENHO, DNASE1L2, ENTPD5, ZNF404, ERLN, CRACR2A, ODAD4, C9orf50, ZNF66, IL40, GAREM2, STX16, PCMTD2, PRKAA2, RIIAD1, RBM39, PTH1R, TCHH, COL2A1, SLC39A2, C1QTNF7, SH3BP5, PBX1, ZNF337, SLCO2A1, RAB40A, FBXO2, MYOCD, CCM2L, GPRASP1, LRRC37A3, MPLKIP, TG, SPTBN5, KRT1, GFRA3, ATP1A2, SP6, SLC22A4, PHACTR3, CBX6, TNFSF18, CPSF4L, PLD4, SLC1A7, RBM11, CIMAP1D, USP51, ACSM1, TTC32, HIF3A, FBLN1, CAPN13, UBN2, TNS1, VEGFD, SEPTIN3, ADAM32, FGFRL1, KIF5A, CPQ, LGI4, SAXO5, DNASE1, KBTBD11, PPP1R14A, CYP2D7, F8, SHD, NTN1, SNX10, NELL2, CLDN5, HOXD9, IGSF9, KIAA1614, OCEL1, SPEF1, PID1, UNKL, MSX1, TMEM151A, SYN3, ATG9B, NT5DC4, BEX4, POLR2I, PNPLA1, QPCT, MOSPD3, NTRK1, ARHGDIG, NPR1, CDKN1A, SRCIN1, SAMD10, CCDC88B, MME, MAOA, CNTD1, PCDHB9, VWF, BNIP5, TMEM160, TDRD10, NCMAP, ASPG, STXBP1, HUNK, CRYBG3, HRCT1, CASTOR2, KLHDC7A, ARMCX2, RASL11B, SLC26A2, SLC7A8, TESC, ADAM33, MFAP4, ABTB3, RAB9B, SYNPO, BMP6, KCNF1, PROSER1, KCNMB3, CD8A, MEOX1, DNASE1L3, TRIP6, CDON, CLEC11A, ZNF736, CLEC14A, CCL14, DCDC2B, KIF26B, GAD1, CLEC3B, TMEM89, FGF18, C7, ADAMTSL3, CDHR5, ZNF366, DNAH10, SAXO2, SQLE, CHRM1, RNF224, CLDN9, CAMKV, TAF4, EDAR, COL9A1, NRBP2, TMEM37, GSTM3, NINL, MYH7B, HPN, STMN3, AKR1C4, PHGDH, FAM13C, CRTAC1, KCNJ11, TGM2, MYO7A, VPS37D, TTYH2, SOWAHA, ERICH6B, TP53INP2, SIX2, WFS1, RET, FAM163B, ALPK3, KCNIP2, CASQ2, GARIN1A, RPS5, IGSF23, TTBK1, PAH, CROT, CPXM1, ABHD1, HOXD4, SPTBN2, PRR7, SH3PXD2B, FLT4, PNPLA7, LASP1NB, OTUD7A, UST, HACD1, KCNMB1, SPEG, GNAZ, TCF7, SH2D3C, ACKR1, FBLN2, NAALADL1, PDK4, FILIP1, TMEM255B, CCDC148, CCDC192, HOXD1, IL36R, NXPE4, FAM151A, SPATA12, PNLIPRP2, TAS2R38, ZDHHC11, KCNH8, ISM2, BMP4, ALS2CL, PDZRN4, SETBP1, TNNC2, TRIM54, MAPK10, ATOH8, DUSP15, USP27X, WDR35, CCDC78, NBPF9, PRND, FCAMR, HSPB6, SLC51A, PTGES, CA1, PCP4L1, SCRN1, ZSWIM3, SIRT4, SGSM1, RDH12, RHOD, SLC22A1, SLIT3, COL11A1, PLCG1, SCN4B, SNCAIP, ELFN1, VSTM5, PKLR, TMEM253, NRXN2, CKMT1A, MAP1LC3A, FAM3D, FMO2, ASB2, NACA2, GPX2, MIMS2, AKAP9, VWCE, CARD9, IL6R, SP5, C1orf115, CEL, GRIN3B, C11orf42, ITGA11, MAPK15, DAPL1, TMEM240, GOLGA7B, REEP6, CAPS, CST2, ZNF415, CLIC3, GNAL, GPM6A, NHSL2, RASGRF1, ZDHHC9, CYP4F12, FSTL4, HTRA4, RIPPLY1, C3orf80, APCDD1, ZBTB18, FAM186B, ABCC2, LMOD1, MFAP5, BAMBI, EID2B, DLX3, CCDC122, RGMA, STAP2, OVGP1, PROM2, GREM2, PIGZ, FAT4, ZFTRAF1, SYNE4, SSBP2, MPZ, MYLK4, FOXD2, ZNF233, ZNF805, ERG, TOP1MT, MELTF, ITM2C, DIO3, RLN2, GRPR, UGT1A10, CYP3A4, PBLD, ANKEF1, HECTD2, FGGY, ADH1C, PCSK9, ABCC9, CLTCL1, FAM131C, PLXNB3, RNF182, RSPH14, CIMIP2C, KLKB1, IL17A, ASCL5, MCMDC2, POR, USHBP1, NPTX2, STOX1, ALOX15, SLX4IP, LPO, RASL10B, LRRC43, CDC42EP3, NANOS3, HCAR1, COL17A1, TCF21, C2CD4D, ADAMTSL4, KRT15, VSTM2L, MYADML2, SLC5A9, TLE4, ERP27, CCNO, FNDC5, PLLP, DEFB1, RPS21, CNN1, PDZRN3, KLRG2, TSPAN2, SPACA3, ZNF517, UCN3, CPZ, STON1, AOX1, SLC30A2, STUM, HTR4, ZNF491, PDZD4, JPH2, BIVM, PHACTR1, ETV5, UMODL1, SERPINA10, GRINA, MEP1B, GPBAR1, SCNN1B, VIPR2, C1QTNF3, CES2, UPK3A, CACNG4, CTU1, CPNE7, ZNF696, TEX22, ZHX1-C8orf76, ADAMTSL1, DPY19L3, H3-5, CHN2, CYP26A1, PIANP, POLR2J3, CHAD, ZNF514, SLC15A1, F2RL2, ANKRD23, ZNF541, NXPH3, MYL9, SLC6A6, ASGR1, EBF4, HPGD, TRPM6, C16orf86, GPR157, OBSCN, NPFFR1, VWA1, EYA2, SERPINA4, FOXF2, ATOSA, TBX3, MC1R, FOXP2, ZNF471, ZNF829, STAB1, CNTN3, ZNF429, OLFM2, TMEM270, IRX5, NEK3, PRIMA1, ANKRD9, POU5F1B, SPIN3, SHISAL1, RNF208, MMRN2, MEX3A, FGF13, GPRASP2, LRRC15, NPY1R, DNAH17, HOXD13, CCDC9B, AGT, GPC1, USPL1, F7, PDE1B, MMP17, FABP6, FRZB, PABPC3, PRSS33, SLC7A9, COX7A1, VSIG2, SYNM, KCNK17, CAVIN2, TBX6, FOXS1, L3MBTL1, CCDC183, KRTAP4-1, DGKH, FAM107A, C14orf132, TSPOAP1, DSC3, SBK1, DACH1, TGIF2, CYP4X1, FXYD3, DRD2, C8orf33, FLRT1, ARSH, TGFBR3L, KANK3, SPP1, PDIA2, CECR2, ZNF343, PDE2A, CABLES2, FNDC11, COL16A1, FAXDC2, NHLRC3, RHBDF1, SMIM5, CCN6, CBY2, SOX17, SPATA32, CHGB, JCHAIN, CAPN12, SLC22A3, LPCAT2, PALM3, ZP2, ZNF525, MAPT, TAS1R3, NEB, TACR2, ZNF418, PGF, KRT13, MAP1A, CCDC175, TMC4, RBPMS2, MAGI2, WDR86, GPR146, CDH3, SOX14, IGLL5, REM2, DDTL, TMPRSS5, C6orf15, NFASC, SLC10A4, TUBB6, MAT1A, UCN, TMEM82, SLC26A1, CALCA, GLP2R, OSER1, RGL1, FAM3B, LY6G6C, FBXL22, ABLIM2, SPMIP10, KATNAL2, HMCN2, RBP1, COL22A1

Column: Table_5.xlsx-RCC_TMG-DEG-Unnamed_1
Caption: expression of DEG in mutation group TMG-DEG pairs in LCC ( Figure 4A and **Supplementary Table 4**)  Click here for additional data file
Genes (1492): AMACR, AKR1B15, ERV3-1, TIAM1, BTNL9, COL9A3, TRMT9B, RRM2, CHLSN, GPR171, APELA, TMEM198, SDR42E1, MSH4, ESRRG, SMIM22, TCF24, IFIT2, GTF2F2, EEF1AKMT1, AXIN2, GABRE, ANPEP, MYRF, KCTD12, B3GNT8, MAP7D2, MYO1A, SLC17A4, SYCE3, LIX1L, ABCA12, IRX3, SLC23A3, AOX1, NOTUM, ISM2, FBXO17, ATOH1, PPM1N, HPSE, ADRB1, NIPAL4, PPARG, ZNF43, KCNH8, MAPK11, AQP6, DBN1, COL4A5, FAM107B, DDX60, LTB4R, CCL17, POLR2J3, FERMT1, DUOXA2, FCGRT, TAC3, DMKN, MORC4, KIAA1549L, WT1, FBXO6, SLC26A2, DPYSL3, ZNF793, GUCY2C, GPR17, SECTM1, FASLG, RNF224, ACSL5, MAT1A, HMGCS2, SLC34A3, FBP2, ATAD3C, CSPG4, RIIAD1, DLX3, PRSS8, ZNF618, GBX2, TOP1MT, CAMK2N2, IFIT1, ANKRD40CL, LGALS9C, SMAP1, SCML1, FAXDC2, CCL14, WDR72, BMP6, FOXD2, GNG4, DAPL1, STX16, GJC2, ABLIM2, VSIG4, RPL22L1, CMTM2, WAS, SLC19A3, THRB, DNAAF3, B3GALT1, PIGZ, MUC12, MICB, UGT1A10, BMAL2, ONECUT3, REP15, ADCY5, SOSTDC1, EEPD1, EPHA3, CCDC196, CABCOCO1, PCSK1, FAM180A, PIWIL4, ADRA1B, KLK8, CST2, SBSPON, MYADML2, GALNT16, EFCAB10, COLEC11, PBLD, TNFRSF10C, ZIC5, HPN, GPC2, MOCS3, EPYC, ARHGEF19, TRIB3, SULT1B1, SLC38A3, IFI44, OGDHL, HRCT1, LCN15, RNLS, AKR1C3, SHF, FBXO16, AIFM3, MATN3, TSPOAP1, NLRC5, GJC3, CXCL10, FAM221B, ARSJ, PLA2G4E, B2M, SERPINA10, CEP290, DNAH2, SHC2, SNCAIP, NGF, SPINK4, MAMDC4, KRT75, SEPTIN3, IGFL4, ULBP2, ATP1B2, SLPI, GBP2, TXLNB, ARMC2, CBR3, MROH7, TENT5A, GMPR, MYZAP, RGS7BP, PSORS1C2, SLC3A1, LY6G6C, OIT3, HAPLN3, PFN4, ARHGAP10, CD4, CDHR2, HOGA1, CST4, CORO2B, ZSCAN18, TUBB2A, C9orf50, BFSP1, PCP2, SH2D7, ADH1C, TYMS, RELL2, KIFC2, GPR37L1, P2RX1, CCL4, LMOD3, TCN1, LPCAT1, FAM171A2, KRTAP5-1, CCL8, CD53, FREM1, ELN, SLAMF7, CIMAP1B, ANTXR2, ANKK1, CD24, SCUBE3, ZNF610, CXXC5, GRP, GAD1, RHPN1, SLC16A9, ESCO2, TRAM1L1, VIT, FMO5, GZMA, RASL11B, KLK12, EVI2A, URAD, SP6, SERPIND1, SLC7A6, PPP1R3F, COL4A3, TPM2, CST6, GSTM5, DDC, L1CAM, FOXD1, STXBP1, EFCAB5, CYP39A1, SLC51A, STC2, ABAT, GPX2, IL33, ADAM33, NPIPB4, KCNN4, MYBL2, GPCPD1, APCDD1, STPG3, SPACA3, TMEM35A, TNFSF11, CA1, C8orf88, BST2, NXPE4, RASSF5, SLC4A11, ALDH3B2, CD14, SLC25A27, PNPLA7, PCDHB4, MISFA, GRID1, CYP4F3, TAGLN, CPNE9, HSPH1, GPR3, AMPD1, SYT7, PTGES3L-AARSD1, ISG20, SERPINA6, TTLL2, SLC35E4, HSPB2, TBX10, RMDN2, LYPD5, MCMDC2, LINGO1, FZD7, FDXR, PHACTR3, CD8A, APOLD1, PLCL2, ZFP3, ADAM28, RHOH, PRKN, VWA2, SULT2B1, DUSP15, FOXD4, DKK1, C1QC, SMIM17, DAPK2, HHIP, BCL2L10, MFAP4, SP8, SCUBE2, UGT2A3, MEGF6, SLC38A4, ROBO2, SYTL1, HOXC6, AQP8, CAMK1D, PTPRC, IL18R1, NOX1, MYH7B, SNX10, NEGR1, ORM2, CD80, ZNF570, TPSG1, SLC1A3, IL18RAP, SLC2A5, CD209, TREM2, FZD10, ZNF66, SLC6A19, RIPPLY3, TNFSF9, NPFFR1, RTN4RL2, ZNF423, TMEM74B, FTCDNL1, SLC9A3, TUBB1, GOLGA8B, ONECUT2, COL11A2, PRDM6, C1QTNF12, SULT1A1, LRRC31, PLEKHB1, RIGI, COL27A1, ADRA2A, ZMYND15, CYP2D7, LIPH, FXYD6, KCNN2, SAMD13, ZNF304, PALM3, ETV4, NFASC, CCDC88B, KIFC3, PLAC1, STON2, ITGB7, NPC1L1, MEIG1, CEMIP, GRPR, WNT5B, PTH1R, KCNS3, EDNRB, ADGRE2, GABARAPL1, TLR8, ASIC3, EVA1A, CNGA1, KYNU, SDHAF4, PRSS33, MEGF11, PADI1, PCP4, FGFRL1, SPAG16, WFDC10B, UGT2B17, XAF1, RPS6KA6, CYTH4, DOK2, MAPK15, NFAT5, UST, MAGI2, TMEM37, CAND2, CCDC14, OXGR1, TMEM72, MS4A6A, CDX2, SPHK1, TUSC3, NRG1, DHRS9, INHBB, DPYD, MT3, ZNF772, REG4, FER1L6, TREM1, LRRK2, ZMYND12, HMGA2, HOXB4, MYO15B, BTBD16, TSPAN2, FAM184B, MSRB3, CCL3L3, ZNF595, MUC5AC, ACTL10, HRC, MTMR11, TNNC1, ABCC2, EPHB3, ADTRP, PAEP, CAPS, MAGEB17, MEIS2, TMIGD3, MATR3, FOXH1, FLRT1, PRRX1, TSPAN7, PLCB4, LRRC10B, ENO2, PHGR1, EVX1, ACTA2, RGL3, GPALPP1, FBXL16, SHLD1, MRGPRF, ARID3A, PAQR8, CCDC183, SERPINA1, ARHGAP28, CEACAM7, CLDN23, TRIP6, DMD, MOGAT2, DNTTIP1, GNGT2, LGALS9B, ALKAL2, IGFN1, LRRC66, PRELP, F2, DGKH, PGGHG, LRRC43, GCNA, WNT8B, RNF32, ZNF572, LY6E, BDNF, PNCK, CTLA4, SAXO5, RGS13, PTGER2, ZDHHC11, TRPM6, ABCC6, TMPRSS13, PRKACB, INSYN1, TMTC4, DUOX2, SLC26A3, DNASE1L2, ARPC4-TTLL3, SAMSN1, ZNF853, ABCB1, SLC15A2, HCN1, CTSV, AVIL, ICAM1, MAPRE3, SPATA25, ASCL2, ODAM, CECR2, SEC14L2, TMEM236, PTK6, SPMIP10, PRB3, ELOVL3, BCL2A1, FOXP3, ITGA7, EPHA1, CD247, HLA-DMB, CD3E, NRCAM, PI3, LAG3, TRPA1, AKR1E2, SKA1, CFAP20DC, STX19, ALDH4A1, SPEG, SLC13A3, NKX2-3, PPP2R2C, IGF2BP1, CCR5, CEACAM19, ITGAX, MYOM3, OAS3, CD7, HSD17B6, GOLGA7B, CMPK2, KCNK9, GPR15, ANGPTL8, LRRC37A3, NAT2, YPEL4, HEPHL1, ISL1, PNMA1, PMP22, AKAP12, TESMIN, STK31, NPY4R, TNFRSF9, PLA2G4D, SHH, LCN12, GUCA2A, CPSF4L, MOCS1, HSF4, ZNF514, CPNE1, HASPIN, GSTA1, ZNF587, CXCL16, LARGE2, RBP4, TRIB2, RBM11, MAGEE1, CHST15, SLC9A7, IL23R, PTPRR, ENTPD2, ANK1, ZNF717, FABP6, CXCL17, MPEG1, ZNF662, GALNT14, CRYL1, ARL9, ARHGEF25, SCUBE1, RPL10L, CCDC152, QPRT, PRR5L, TREH, ADAM8, SAMD9, CLIC6, GGH, TAS2R38, FOXF2, ASPG, CCDC68, RNF182, ERP27, GPRASP1, IFI44L, CHADL, ZIC2, NSG1, AHCY, REG1B, RLN2, FUT8, C1orf105, FABP1, MYL9, GRK1, B3GNT6, RASL10B, AREG, STK38, AMOT, ZBTB7C, RASSF10, CCDC188, FOXP2, CEACAM5, CRYBB1, HEPACAM2, SLIT3, GDNF, APOL1, CXCR6, FGFR2, SEMA5A, BTNL3, DYNLT2, SATB2, INPP5D, MLPH, EFEMP1, DEFB1, WFS1, CEACAM3, CTXN1, CD55, NR4A2, ETV5, LRRC19, AKR1B10, SDF2L1, REN, NRXN2, C20orf204, NFE2, CSF1, ARSL, GARIN5A, TCFL5, VAMP2, GPR84, BOC, SLC31A2, MYL11, PKP1, ASPHD2, TCP11L2, ANO1, SLC7A11, SMCHD1, CFAP45, XCL1, PGAP3, CCDC122, COL9A1, SDR16C5, NACAD, PNPLA3, CITED4, PCDHGB7, DHRS11, CSF1R, CERS4, GABRA4, HOXC9, SCARA5, PROSER1, RPS21, HSPA4L, PILRB, BEST3, MT1E, ALPK3, SOCS6, SNTB1, TMEM82, AXDND1, PDE5A, SALL4, KLK15, IFT70A, NPR3, RNF152, ENOX1, MS4A12, PAH, PTK7, SCIMP, TMEM132A, YAE1, FGGY, QTRT1, GPR19, SERPINB5, WFDC3, RGS2, ZNF439, TMPRSS3, DSG1, ATG9B, PLCB1, GLP2R, ANKDD1B, ALPK2, FAM169A, LYG1, CYP2W1, FCGR2B, MUC20, S100A2, PRR15, CTSW, ALKAL1, SLC52A3, GLYATL2, FAM3D, KLRF1, WDR97, PDE4D, NNAT, FBLN1, AGT, FAM163B, COL28A1, SGK2, LPCAT2, HCST, SH2D6, GAREM1, CFAP300, GPNMB, TMEM160, PEAK3, DSG4, SMTNL2, CD244, MDGA1, PID1, GJB5, COL4A6, NCOA7, RELL1, ESPN, KRT40, SCGN, TMEM255B, RCOR2, SOWAHA, SH2D1B, IGSF23, HOXD1, COCH, IL2RB, VAT1L, CDHR5, ZNF528, ATP6V1C2, LGI4, VAV3, KCNRG, FNDC11, C1QB, PDZK1, PLA2G4F, ID3, MIXL1, BLACAT1, SULT1A2, MMP12, FAM167A, ADGRD1, SLC16A4, MYOCD, ZNF93, CLCN5, GZMM, CEACAM4, UGT1A8, PBK, CCL3, GREM2, RHCG, CLDN9, FGFR4, KNG1, SLC11A1, LY6G6D, STRA6, CD164L2, ZNF337, ASCL5, CEL, MOK, PDK4, PPP1R14A, RAC3, MB, CIBAR1, CTXND1, FGF13, LRRC73, HMSD, GUCA2B, CLDN11, FSCN1, HENMT1, ABI3, TMPRSS5, R3HDML, ZNF880, AQP7, EPHB2, N4BP3, MPP3, GALNT6, B3GNT4, RUMY2, FGFBP2, IL17A, CTTNBP2, PRUNE2, FAM186B, ZNF813, FCGR3A, RAB6D, PLAUR, PPP1R14C, PJVK, TRIM58, GRHL3, CFAP251, CLEC5A, IKZF3, OLFML3, TMPRSS6, IGF2, IGFALS, TRNP1, CCDC154, DNAH14, LTB4R2, GRIN2B, PDE1B, ETV7, IGSF10, NPY1R, NCKAP5, FPR2, CHIT1, KLHL4, NDP, RNF43, AZGP1, NMUR1, MYO7B, RGS5, TMEM200B, TINAG, CHODL, TLX1, MOGAT3, TNNT2, SAPCD1, RLN1, TCF7, JCHAIN, PRAME, SCGB2A1, NR1H4, CHFR, ANKLE1, NKD2, C5orf52, CCNP, TNFAIP6, NHERF4, SLC22A3, SIX2, AOC1, CHCHD10, CHAD, SPATA17, CAPN12, KIF25, TP73, KIF21B, KCNG1, CES2, PRSS51, CDC42EP1, SLC15A1, DGCR6, SIGLEC1, HIF3A, VSIG2, CHP2, UPK3A, TMEM273, CEACAM1, GLYATL1, CACNG8, NPIPB3, CCL5, MFSD6L, SCNN1B, OGT, C11orf86, TSPEAR, SLC2A12, CTSE, TNNT1, SMTNL1, CACNA1D, PTPRO, GTF3A, MST1, SPACA6, HTRA4, STAT4, SERPINB9, PLSCR2, RGMA, TAS2R20, CNTN3, PTGIS, PLAGL2, JMJD7-PLA2G4B, UFSP1, C1QA, RNASE7, TFEC, HMCN2, TGM3, AFF3, LHFPL7, FAM114A1, TMOD1, EVI2B, LAMP3, ZDHHC9, KCNA5, PTGER3, FAS, EPB41L4B, A1CF, CTF1, PTGS2, ISX, CAPN13, CERK, BARX2, PRRT2, USP13, SHC4, SFTA2, CBY2, SLC24A3, AADAC, GPSM2, DPP10, MSH5, RHEBL1, NPIPB15, ST8SIA6, E2F5, OSR2, WFDC1, CRIPTO, COL21A1, SLC9A5, RNF125, PMFBP1, PDE3A, SPTBN5, TMEM61, ANO9, NAP1L3, USP2, CLEC4E, OR2A7, KCNC3, UMODL1, ZCCHC24, FUT7, ICA1, DYRK3, XKRX, TMEM253, CKB, MMP28, SLA2, ZNF257, RDH5, HSD17B2, EPHB1, XPNPEP2, UPF3A, REM2, CCL4L2, CENPM, WDR35, VSIR, SP5, SLC22A11, CXCL9, MME, PDE1C, ZNF518B, PPP1R14D, SELENBP1, OTX1, DENND2C, MS4A7, FXYD1, MEP1A, ZNF135, SLC51B, CLDN16, CYP27A1, BDH2, CFAP65, TG, FOLR1, RTN4R, ANKRD23, EBPL, ASB9, MEP1B, SLC23A1, IRX2, SLC1A1, KHDRBS3, KCNJ3, CCL24, ACSM3, PHYH, COL17A1, IRX5, ERICH6B, NEU4, NPIPB5, NUFIP1, PABIR2, OTC, SEMA6D, CA8, KRT23, ZNF350, ATP2A1, LHFPL3, TRIM31, NCF1, PTP4A3, TAS2R5, FAM227A, HCK, LRRN1, KLK11, SLC35D3, ABO, ZNF256, HGD, C17orf78, NICOL1, TMOD2, NPAS1, HS3ST1, KLC4, GPR15LG, CWH43, HSPA2, VSIG8, LYPD8, CPAMD8, PTCHD4, ITGA8, PDGFD, ASGR1, TARBP1, KCNK15, CBARP, DUSP4, RAPGEFL1, GALNT5, SPATA6L, MTTP, EPDR1, HES4, CYP27C1, SLC5A6, AK1, HOXD3, BMP2, APLF, ADRA2C, GLOD5, FCGBP, ST6GALNAC1, TGFBI, GLIPR2, FCGR1A, OTUD7A, GARIN1A, PIWIL1, H3-5, SHD, SEMA7A, CD3D, ENTPD5, EIF4E3, PABPC3, CSTL1, PMEPA1, NEK5, IL24, NCR3LG1, RAB37, RIBC2, GOLGA8A, SEMA3C, EREG, ZNF415, RIOK3, RAB26, GDPD5, CEBPA, ADAMTSL3, PRR4, P3H3, ADGRL3, KIR2DL4, LETM2, C2orf92, KLRC1, GGT1, VEPH1, NPIPA3, SELENOP, SSTR5, TRAF5, TBX21, B4GALNT2, PROX1, NPIPB11, DACH1, DDX27, SAP25, EDAR, DNASE1, NKD1, XIRP1, CTU1, ENPP3, BMX, SOX5, KLKB1, FGF19, APOL6, ADAMTSL2, BMERB1, MLXIPL, CMKLR1, SLC13A4, NPTX2, ZNF606, GTF2IRD1, PML, NEURL1, NXN, ZNF117, VIPR1, ENTREP1, CILP2, GPR143, EMX1, ZNRF3, RUBCNL, MAP6, DLEC1, FPR1, PDE6A, PACRG, AGMO, PFDN4, DPEP1, C20orf144, RSKR, KCNJ12, MAPK12, MCM5, TRIM54, SLC43A3, GAS2, SLC40A1, PCSK9, IGFBP1, FRMD1, IL1RN, KCNMB3, APOC2, PROC, IRAG1, AMT, RHOF, SH3TC2, TMEM63C, SERPINF2, SRPX2, MCIDAS, SLC25A34, CCNJL, PIMREG, SULT1C2, RAB40A, FGF18, IFI6, IL37, BRSK2, FKBP1B, LCP1, PRR5-ARHGAP8, HUNK, KLHL31, PCDHGB5, TFCP2L1, KANTR, CCDC192, C2CD4A, MUC6, PTPRU, SPIN3, FBXO27, AMELX, CACNG4, CITED2, VNN1, WSCD1, CA14, BMP5, OPRD1, HPGDS, PDE10A, TRIM7, CATSPERB, CA4, WNT11, TMEM176B, ENTREP2, MCUB, XCL2, LRRC4B, PCK1, GNG13, TYRP1, GRAMD1B, MPIG6B, KRT36, GALNT17, NGEF, HNF4A, PLEKHG6, PALD1, SLC13A2, ENGASE, CFAP263, SLC39A5, SCAMP5, RBP1, RDH12, TBC1D8, PPP1R1A, PLLP, MACC1, ZNF541, SCX, PTN, ADGRG1, UBD, KLF8, SERPINE2, LRRC36, TNS4, TH, TNFRSF19, CCN6, SQLE, KRT12, OCA2, BHLHA15, PLK5, CDH17, NCAPH2, ABHD14A-ACY1, EN2, ADAP2, BMP3, KIF12, EDN2, SESN1, L3MBTL1, CYP4F12, MITF, TBX18, ZFP28, DNAAF11, CKMT2, OAS2, TRPM5, SHOX2, CD40LG, TFF1, NACA2, NODAL, TIGD4, RNF207, CNTFR, FECH, TMED6, FMO4, TTLL3, TRPM2, FCAR, AIRE, AQP9, IL1R2, RASD2, LIMS2, SLC6A6, CXCL11, MS4A4A, TLR6, PNMA2, TSEN2, SPMIP4, CLCN2, CD3G, HTR4, IP6K3, NUDT12, FAM13C, DPM1, JCAD, CD69, SALL1, SGPP2, GRM8, CD207, SPINK2, XKR9, REEP1, LAPTM4B, LFNG, MS4A15, TUB, MTERF1, ZNF879, PRSS12, UCHL3, TLR1, KCNAB3, MAB21L3, ATP10B, POU5F1B, CADPS, ERGIC3, SLC4A8, HILPDA, FGL2, DNASE2B, PLK2, B4GALNT4, TNFRSF11A, SPDYE5, ACSL6, HBA2, SMIM5, ZFC3H1, GRAMD1A, SLC28A3, SRCIN1, KRT1, ZG16, SMPD3, HSD11B2, AGR2, CDH4, HHLA2, OSBPL1A, ANK2, MDM2, PDE7B, LGR5, PBX1, TAL1, SERPINA4, ACHE, SEMA5B, IL4I1, NANOS3, GDPD3, SYT12, CACNB2, ZNF418, MLANA, PRODH, PROCA1, SLC2A8, CELSR3, IFNG, TP53RK, DGAT2, CALML6, MMP11, C1QBP, PCMTD2, RBP2, CXCR4, MEX3A, CST1, FAM151A, ZDHHC11B, GYG2, TFAP2A, DRD2, RETREG1, NCOR2, HCAR1, CD96, DSG3, QPCT, CCDC175, PLA2G12B, TRPV3, TMEM47, SHROOM4, PABPC1L, RBBP8NL, OASL, BEND6, PRAP1, KRT20, GNG7, MT2A, TRHDE, SLC30A2, MSX2
